Paper: PMC7935884
Gene lists read by software from the paper's tables and supplementary files (Rummagene). Names were converted to human gene symbols, whatever the organism studied; row order is not kept.

Column: 41467_2021_21611_MOESM8_ESM.xlsx-Comparison_Table-Unnamed_2
Caption: studies where HSP70 levels directly correlated with neuroprotection after controlled cortical impact (CCI) brain injury4**6**  Supplementary Data 6
Genes (14): ACY1, ANXA7, CD63, CYP3A5, DSPP, ELN, FBXO6, FOSB, LGALS4, LYZ, MVK, NEFL, SLC17A1, SLC50A1

Column: 41467_2021_21611_MOESM6_ESM.xlsx-Sheet1-Unnamed_3
Caption: force trauma and automated large-particle flow cytometry, we performed a targeted genetic screen. With **4**  Supplementary Data 4
Genes (40): ABCC11, ACY1, ASCC3, CCDC121, CCDC160, CD109, CEP290, CHKB, CRISP2, CYP3A5, DSPP, ELN, EPHX1, FBXO6, FOSB, HM13, HNRNPUL2, HSPA8, KRTAP19-4, LYZ, METTL21A, MFSD11, MVK, NCOR1, NEFL, NLGN3, NR2C2, PGM2, POU4F2, SALL2, SLC17A6, SLC50A1, STOML1, SYNC, UACA, UGT3A2, WDR87, ZBBX, ZNF474, ZNF85
